Paper: PMC4841729
Gene lists read by software from the paper's tables and supplementary files (Rummagene). Names were converted to human gene symbols, whatever the organism studied; row order is not kept.

Column: v1.xml-Table_2-Cytokine
Genes (8): CCL5 CLEC11A HGF IL13 IL17A LIF MIF TNFSF10
